Paper: PMC13554441 (part 1 of 2)
Gene lists read by software from the paper's tables and supplementary files (Rummagene). Names were converted to human gene symbols, whatever the organism studied; row order is not kept.

Column: mmc1.docx-3-Targets
Genes (136): SETD7, NOS2, PPARG, GRIK2, GRM3, ADRA2B, CPB1, TREH, GABBR1, SSTR3, ADRA2C, HTR1B, SLC6A12, DPP4, RXRA, PDF, SLC1A1, GFPT1, HTR2A, GABRR1, LGALS3, CAPN1, TKT, PYGL, CA1, ADRA1D, FBP1, STAT3, GLRA2, GRIA1, TYMP, OPRM1, PYGB, GRM2, SFN, DOT1L, TH, LAP3, VEGFA, FGF2, CPB2, PTPRA, SSTR2, CA2, ITGA2B, GRIK5, FURIN, GGPS1, ARG1, LCK, GRM6, PEPD, PNP, F10, GRM4, HPSE, NOS3, DPP7, MME, GRIA2, ERN1, GRM7, PLG, P2RY1, ADRB1, FDPS, SLC5A1, KDM5A, SLC1A2, KMO, ADRA1A, AHCY, FGF1, DDAH1, REN, SSTR5, RXRB, HTR2C, LGALS8, KYNU, TYMS, BHMT, DRD2, IL2, MC1R, FYN, GRM8, GRIK1, ADORA3, SCN9A, GABRA1, EGFR, FOLH1, HSP90AA1, CACNA2D1, RNPEP, GRIN1, PLK1, OPRK1, ADRB2, CDK1, PIN1, RORC, ANPEP, CA12, NTSR1, GLRA1, ADRA2A, ENPEP, PSEN2, NAALAD2, GRIK3, DRD1, GABRA3, SSTR1, CA9, NOS1, LGALS4, CPN1, BBOX1, GRIN2A, TRPV1, ODC1, GRM5, CYP2D6, SLC15A1, GGH, PYGM, GRIA4, DRD3, HTR6, RXRG, SSTR4, HTR2B, GRM1, LTA4H

Column: mmc1.docx-3-Targets_1
Genes (136): MCL1, AKR1C3, TPMT, DHFR, NISCH, GRK1, SUV39H1, DTYMK, SLC29A1, ECE1, SI, ENPP1, PTK2B, MGMT, HSD11B1, SLC6A2, LIMK1, GDA, ABL1, SRM, IDO1, MKNK1, IARS1, RPS6KA5, CDA, DNMT3B, PDE2A, AKT2, ADA, SETDB1, MGAM, ABCB11, EHMT1, CCNE1, GAPDH, KDM4E, PRKCG, CA13, EZH1, PARG, HK1, CA5B, PRMT7, TLR9, AMD1, EPHB2, PPM1A, EZH2, SETD2, NEU3, MAPK1, PRMT1, ACHE, CHEK1, SMYD2, EHMT2, BRAF, AKT3, MAPK3, INMT, AKR1B1, SLC28A2, PNMT, VCAM1, CARM1, CYP2A6, RNASE2, LGALS9, ADORA1, MAPKAPK2, SLC5A2, ABCB1, KAT2B, FHIT, ROCK2, CTSK, TYR, PRKACA, OGA, GAA, GBA1, CTSS, KMT2A, HSPA1A, FDFT1, AKT1, HSPA5, PIM1, CTSL, CA5A, HK2, PRKCD, SRC, DNMT1, ADORA2B, RARS1, NADK, VDR, CA6, ACE, GSK3B, PTAFR, ADK, HSPA8, KCNH2, CDK2, DNPH1, NEU2, F2, HSD17B1, DAO, CA14, RNASEL, CASP3, ADCY5, NEU4, AMY2A, HSD11B2, CA4, MTAP, BCL2L1, P2RY11, SMS, PTPN1, ATP1A1, PDCD4, ADORA2A, CA7, PTPN2, AURKA, MLNR, PRKD2, PTGS1, FUCA1, IGF2R, RNASE1

Column: mmc1.docx-3-Targets_2
Genes (140): MMP9, CA3, PLA2G4A, EDNRB, ALOX12, KDM4A, LDHB, ST3GAL1, HEXA, KDM4B, HCAR2, EPHA5, KCNA5, ATIC, EPHB1, FABP4, TTR, RAC1, MMP8, EPHA4, IMPDH2, CCKBR, PLA2G4B, GNPAT, PTPN11, CNR2, SERPINE1, PTGES, TERT, AKR1C1, KDM5C, HTR1D, RARA, KDM5B, HPRT1, HDAC1, ABAT, MANBA, EDNRA, EPHA6, EPHA8, RARG, HTR3A, ALB, PARP1, MAG, SLC6A4, CCR3, MET, CDC42, MIF, CASP2, ESR2, RARB, HTR4, MMP3, EIF4E, CNR1, KDR, APEX1, AMY1A, MTNR1A, AURKB, LDHA, CES2, CTSB, RAD51, PIM2, CTSC, ADRB3, ELANE, GSTM2, COMT, AKR1B10, POLD1, PTPRB, CSNK2A1, MMP2, TACR1, HEXB, HTR1A, ESR1, SLC6A3, DYRK1A, DRD5, PTK2, GPR35, AMPD3, GHSR, FUT7, IMPDH1, FABP3, EPHA7, EPHB6, P4HTM, GPBAR1, HTR5A, PTGS2, EPHA3, CASP8, MPO, ADCY10, EPHX2, TK1, CASP7, HDAC6, SRD5A2, MAOB, PPIA, CASP6, NEK2, ADAM17, EPHB4, HTR7, TLR4, ERAP2, CD38, GSTP1, ITGAL, KDM4C, ENGASE, EPHB3, CHEK2, AOC3, EPHA1, AHCYL1, P2RX3, AKR1C2, HDAC8, PTPRC, ALK, HTR1E, EPHA2, CASP1, ALDH5A1, POLA1, POLB, MMP1, SQLE, IGF1R

Column: mmc1.docx-3-Targets_3
Genes (138): FABP5, MYLK, HRH3, TNF, TP53, PTPN6, PRKCH, CDK1, SERPINA6, SHBG, HRAS, DRD4, INSR, TOP2A, NMUR2, SRD5A1, CYP19A1, IRAK4, NPC1L1, PTPRF, APP, PIM3, NR3C2, SCD, CYP17A1, CLK1, CXCR3, CYP2C19, JAK1, OPRD1, ACP1, PLA2G2A, FAAH, SIGMAR1, IGFBP3, DUSP3, GSK3A, PRKCA, DAPK1, MC4R, ABCC1, PKN1, NR1H4, SLC5A4, LGALS7, UGT2B7, HSP90AB1, EGLN1, ALOX15, AR, ALOX5, PIK3CA, FLT3, EIF4A1, PLA2G1B, PDE4D, CYP24A1, AXL, MMP7, XDH, SYK, MAOA, LGALS1, SLC10A2, GC, MTNR1B, CDC7, JAK3, DYRK1B, CTBP2, SLC28A3, PDE5A, PREP, GLO1, NR1I3, MDM2, PRKCZ, HSD17B2, AVPR2, BCHE, AKR1A1, MAP3K9, CHRM2, HMGCR, RAF1, ABCG2, NOX4, PRKCE, KCNA3, JAK2, KLK1, FASN, MMP13, CBR1, CYP51A1, F7, PLA2G5, PPARD, SMO, VARS1, PIK3CG, CES1, MDM4, MAPT, PRKCB, CD81, HSD17B3, KLK2, DNM2, FABP1, KISS1R, PIK3R1, AKR1C4, CYP1B1, TDP1, TACR2, PLA2G10, VCP, TNNC1, LARS1, IKBKB, NR1H3, RPS6KA3, ITGAV, SREBF2, CYP27B1, MAPK14, ALDH2, TAS2R31, CAMK2B, BTK, ATP12A, PLA2G2D, NQO2, CHIA, CCR1, MMP12, CXCR1

Column: mmc1.docx-3-Targets_4
Genes (138): MAP3K14, TNKS, P2RY12, PTGER4, MELK, PPARA, PIK3CA, PTPA, RPS6KA1, GRK2, PTGER1, CHRM3, AGTR2, PTGER2, CDK5R1, PTGDR2, CSF1R, METAP2, HDAC3, TOP1, CHRM5, PDPK1, CDK4, SLC33A1, BCL2A1, PPP2CA, PIK3C2A, SCNN1A, AVPR1A, TBXAS1, RORA, RASGRP3, ITGB5, CDK6, PIK3C2B, LNPEP, BACE1, PIK3CB, WEE1, PTPN22, NCOR2, TYRO3, UGCG, TNIK, CHRNA7, BRD4, ITK, STAT5B, FGR, LTB4R, CHRM4, YWHAG, GNRHR, EGLN2, SF3B3, CFD, CD274, MAPK9, PCNA, CMA1, GPR174, S1PR3, PPP2R5A, ITGB1, SNCA, GRB2, HDAC2, F2R, MAP2K1, VHL, ITGAL, S1PR1, PFKFB3, KIT, PRSS1, MMP10, ROCK1, ERBB2, TNKS2, BRD2, PTGFR, F3, PDE4B, ESRRA, FGFR1, NTRK1, CYP2C9, ALOX5AP, DHODH, OXTR, NEK6, HCK, EGLN3, BCL2, SIRT2, CYP3A4, GPR34, SLC22A12, PDE6A, LIMK2, P2RY10, MKNK2, CCNE1, PTPRS, XIAP, GLI1, CCR5, MAPK8, STS, PIK3CD, PPP1CC, CCNE2, HDAC10, LCT, MTOR, AHR, PGF, PPM1B, PLA2G4C, PTPN7, GBA2, ROS1, HNF4A, PIK3C3, HSD17B14, MPG, NAMPT, ADAMTS4, ESRRB, C3AR1, RET, CTSD, BRD3, PDE11A, MERTK, PTGER3, NUAK1, RPS6KB1

Column: mmc1.docx-3-Targets_5
Genes (135): PSMB5, PTGDR, LPAR4, MAGI3, ITGB7, CLK4, TRAP1, SLC22A2, IKBKE, ICAM1, BMP1, DGAT1, HRH1, LPAR2, RBP4, TTL, PI4KB, GYS1, PDE4A, NPY5R, GLB1, CD22, TBXA2R, PRKCQ, ABHD6, SLC47A1, SELE, SIRT1, STAT1, MMP14, GPR119, CCNT1, HSP90B1, SORD, PGK1, FANCF, KCNMA1, EPHX1, MGLL, RHOA, LIPC, CCNA2, SCN5A, GABRA5, NQO1, PDE10A, HCRTR1, GCGR, TNK2, BDKRB1, F9, AGTR1, FEN1, CTSV, NR3C1, CDK9, ERCC5, CSNK1A1, LPAR3, PLA2G2C, TMPRSS15, PDK1, FLT1, CTRB1, PRKDC, HPN, HSD3B1, MCHR1, PRF1, CYP2J2, PRSS3, HRH2, ACACB, HCRTR2, MAST3, THRB, HPGD, CHRM1, LIG1, NTRK2, S1PR2, DDOST, CDK5, TYK2, LRRK2, PDE7A, F11, CASP9, CCR9, MAPK12, MAP3K5, CYSLTR1, NR4A2, CLK2, DCK, TGFBR1, FKBP1A, ENPP2, GRK6, MAP3K11, RAP1A, JUN, PON1, ST14, LPAR1, SLC18A3, SLC8A1, NPM1, GART, PDE3B, BAD, SLC10A1, CRHR1, RRM1, ALPL, TPH1, KIF11, CDK8, FPR2, TBK1, PTK6, TACR3, CNOT7, KMT5A, BIRC5, CHUK, PLA2G7, LIPG, PGR, EZR, KDM4D, PLAT, PRUNE1, CCR2, TSPO

Column: mmc1.docx-4-id
Genes (1424): LTB, MYOC, GBP5, POLR2J2, STAC3, SGK1, FOSL1, TPST2, GULP1, CRISPLD2, SPARCL1, RUBCNL, HS3ST1, FRK, FOXS1, ADORA3, INPP5E, PRRX2, BAG2, CTPS1, KCNJ2, RIN1, HBQ1, TSPAN2, MXRA7, MAP3K14, TGM2, COL6A1, ISG15, CLIC4, CXCR3, HEXD, SORBS1, OSMR, KCNMA1, WWC1, CRYAB, TNNT3, ICAM3, OR51E2, ADAMTS8, AP1G2, FGF2, FNDC1, CPXM1, TMEM132A, FGF1, FHOD3, C10orf105, ARHGAP9, PRCP, HACD1, MSX1, NAMPT, CNTN4, CTSC, ALOX5AP, ETNK2, CD36, ABCA7, SGCA, UCN, RERG, RAB38, SLC36A1, LONRF2, CDC37L1, PXDC1, ITGAM, ZWINT, NDUFAF2, CD2, PARM1, WDFY4, CITED4, GCHFR, SOCS2, RASD1, GUSB, LAMP3, SLC45A3, CDH15, PSMB10, NCF4, PCLAF, ANGPTL7, TC2N, LILRB3, TPM2, CNN1, NRROS, TMEM176B, SUSD5, FBP1, CHMP4C, NME8, SHANK3, ITGA4, SDC4, KCNIP3, SLC40A1, S100A10, NCKAP1, AKAP12, GFPT2, MDK, NAGPA, AGRN, B3GNT5, CD14, NLRC4, PYDC1, C1QC, SERPINE1, ASIC4, SPRY2, SAA1, GPR34, MARCO, C2CD2L, PPARG, IL32, DCUN1D4, CYB561D1, PLXNC1, LGALS9C, NHERF1, CMTM2, FAM20A, FCHO1, PGD, FZD4, NUP62, HTRA4, CTSB, STRA6, IFIT1, SLCO2B1, MYOZ1, PERP, CCR1, UCP2, CXCL14, GALNT17, ARRB1, ZMIZ2, IGFBPL1, DSC2, ITGA5, SCO2, TMEM86A, MS4A4A, RASL10A, COL5A2, CENPM, BATF, KAT2A, ITM2A, HSD11B1, IL17B, HEYL, PIK3CG, PLP1, LPL, HENMT1, FSCN1, TOR4A, PRUNE2, ALCAM, RASL12, SMCO4, MAP4K1, ZAP70, ACKR1, CLDN23, CDKN2A, OSBPL7, CDT1, KCNN4, GNG12, MYBL1, BEX2, FBXO2, VNN2, VCAM1, LRCH2, RTL10, CDC42EP4, RAC2, VAV3, SERPINE2, RIPK4, FAM124B, LAMP5, MEI1, DOK7, APBB1IP, RASGRP1, ZNF837, HLA-DRB4, SHC4, FAM241B, ZNF862, TLR2, RASSF4, TIAM1, LSP1, MFSD1, PPP2R2B, FLNC, CASQ2, DEFA4, OAS1, RALGDS, HK3, EID1, FUT4, SLAMF7, SAPCD1, NXF3, SIGLEC1, TSPAN18, RARRES1, HDAC10, MNDA, PRAG1, CHIT1, MYO15B, PNMT, GBP4, DCDC2C, FYB1, IL27RA, CHTF18, S100A8, ACRBP, CXCL9, DMTN, MRC1, ANKRD13D, TECPR1, SELE, APOBEC3G, SELENOP, CCR5, RAB42, TEPSIN, C3, OASL, TOM1L1, ABCA8, SH2D3C, TSPAN33, RHOH, CAPN15, GIMAP4, ALDH1B1, ARL5A, NEXN, KLHL17, MRAP2, COL10A1, IKZF1, NFAM1, ANO5, LAPTM5, TFEC, ANPEP, HSPB8, KRTAP6-3, DDIT4L, GSAP, GNLY, CX3CR1, EMX2, AVPR1A, GMIP, TGFBI, SAMSN1, MAP1B, KRT16, PPP1CB, ICAM4, IL2RB, SERPINA3, KLF9, FLI1, FGD3, IGSF6, PLTP, EVI2B, CCL4, ADGRE2, OGN, NABP1, RNASE1, TSPAN4, HES4, RDH10, CD83, GAREM1, PDLIM3, TIMELESS, CYB561D2, TFPI2, P2RX4, MAPKAPK3, CCL14, PGAM2, C4B, SASH3, YAP1, WFDC3, DUSP26, FGL2, LHFPL2, CD53, ADGRF5, APOOL, ACAP1, BIRC5, NECAP2, RNPEP, UGDH, GZMK, PDE6G, CEBPE, FPR1, VAMP8, ZNF671, LHX6, JUNB, NPFF, TLR1, PTGER4, FHL5, VIT, C11orf96, CD84, HLA-B, PLD2, CSF3R, RNF180, SLAMF8, THEMIS2, MRC2, CLN6, REEP4, SLPI, NCAM1, CSK, S100Z, RNF135, NDST1, MAF, ARAP3, SAP25, RTP4, PHAF1, TES, NCS1, NAIP, NR1D1, KCTD9, HIGD1B, DNASE1L3, LY6H, MPP1, RASGRP3, SNAP25, HLA-DQA2, GPC3, TIFAB, BST2, CD8A, HBM, TTLL7, MOB3A, UNC5B, ARHGAP22, CHGA, MGME1, TPSAB1, GIMAP7, TLR7, LEFTY2, PNMA8A, C4A, KCNMB1, MYOM1, CYBB, HECW2, TNFRSF21, MYH10, IL2RA, HRCT1, BTK, SMAP2, PGM5, SDS, VASH1, TMC8, CKB, CLEC11A, CCRL2, VGLL3, KANK1, CTSA, POU2AF1, ABCC5, TMEM51, FUCA1, CXCR4, CARD10, PRR5L, CFP, BHLHE40, SCX, SAMD9L, RHBDF2, STBD1, ECM1, DAPP1, FBXO41, TEAD3, CAMK2G, DOCK8, GSTM5, PLN, F13A1, ADAMTSL3, CKMT2, TMEM100, NPC2, H2AC19, MTURN, MMP7, BTN3A2, MARCKS, VHL, HHEX, DYNLT3, ACADL, PRKCH, TNF, RYR2, PLA2G7, CYBA, KCNQ1, CARD6, SEMA4D, CD300C, JMJD7-PLA2G4B, FAM43A, FBXW4, HIGD1A, GAA, BAG3, FCGRT, SLCO4A1, CPNE7, PAQR5, ST3GAL2, NFYB, TIMD4, MT1A, SRRM2, RNF115, RINL, MAP6, PF4, NT5DC3, HRH1, JAML, RBM47, LGALS2, CLDN11, GPIHBP1, BID, RBM24, XK, FBLN1, TTLL11, PTCHD1, RRP15, UNC93B1, PDE2A, SCARF1, ADCY7, RASAL3, CD74, TM4SF19, FSTL3, VASN, HLA-DPA1, SEZ6L2, RSAD2, KLRB1, XAF1, CXCL1, GIMAP2, H3-3B, NCF1, SLC7A7, CHODL, TNFRSF25, IGLL1, ADAMTS1, P2RY8, SLC49A3, RAB37, MFNG, PARP14, TBC1D2, SLC17A9, EIF5A2, GADD45B, CMTM3, ITGAX, HLA-DRB1, ADRA1B, C1QTNF6, C6orf62, PIM2, HEXA, DACH1, DUSP18, CSRP2, FAM78A, PVRIG, RUNX3, ROBO4, BTC, ITPR3, NFIL3, ACTG2, MYL9, CILP2, CD209, HJURP, RSL24D1, STK10, LYRM1, ADRA2C, MMP12, PIK3R2, PACSIN3, DENND4B, LPAR6, CA2, HLA-DQA1, HCLS1, GIMAP5, COL15A1, IRS2, GIMAP1, CD163, GNAI2, DBP, CHRDL1, KCNE3, PCOLCE2, TREM1, POPDC1, AMIGO2, MMP15, FASLG, CHI3L1, IL1B, TASP1, CARD8, TRAM2, CCR2, NET1, EFCC1, HVCN1, SPSB1, PGR, CRTAC1, DHX58, DUSP6, HLA-A, ACKR3, CXCL16, MPEG1, CILP, OAS2, PCOLCE, CTSK, CCL13, MT1M, HLA-DRB5, ST6GAL2, MBOAT1, PCYOX1L, GJA4, HLA-DMB, PLCE1, PDZRN4, ZNF683, RHOB, THSD4, SLC38A7, IL18RAP, HP, ATP6V0A1, FMO3, SPINT1, MAFF, ZGLP1, PKN3, TRPM2, C3orf52, ARHGAP4, TMEM61, CCL3, TSKU, ATP6V0C, NICOL1, FMNL1, H1-1, TYMS, SLC37A2, FRMD4B, DNAJB5, TRIM25, TBC1D10C, GREM1, UBA2, RHEBL1, PPP1R12A, CPNE5, SEL1L3, LAT2, SLC15A3, SYNM, RCAN2, LY96, RGCC, FCGR2A, TUBB3, TCN2, TBX21, SELL, DLX5, SYNC, TIPE3, GLA, PLA2G15, CTSH, MYO1G, GLT1D1, CSTB, SLC2A6, ITGB7, NTN4, CD40LG, C16orf54, F11R, TMEM35A, CCR7, NPR1, H1-2, GIMAP8, VNN1, PLA2G4C, ARHGAP30, LUM, ADH5, ADGRA2, JCHAIN, NCF2, NLRP3, LMOD1, REEP1, IAPP, CYTH4, ZBTB46, NFKBIE, FHOD1, NUAK2, ARID3A, SNCA, IFIT3, NRK, HBB, LMNTD2, C1QA, RAD9A, CXCL12, GARIN5A, C2, CIITA, PRSS56, DDIT4, KCNA3, HPR, LAG3, PLA2G2A, TSPAN8, SLC22A3, LILRA4, MYL2, FAM110A, DDX21, MNAT1, MATK, ADH1B, MAPK8IP3, CSF3, CD6, COL5A1, PLD3, SYNPO2, DACT3, CDH19, PBX4, GPR132, IL17D, COL5A3, GPD1L, LY86, TMC6, SH2B3, ABTB2, PALM2AKAP2, C1orf162, COL3A1, MYD88, ARHGEF26, WNT11, COCH, SH3BGR, GIMAP6, CCDC102B, GPR171, IQCJ-SCHIP1, NOVA2, ALKAL2, GUCA2B, IGF1, KRT18, IL4I1, ARRB2, MBOAT7, PRKG1, HLA-C, ITPKC, RNASE6, OSBPL3, STK38L, PSAP, ANKRD1, NEDD9, TBC1D3G, SFRP1, OMD, SIPA1, SRGAP2, WFDC1, LILRB2, CD5, SLC43A2, PRXL2B, HS3ST2, C14orf132, MATCAP1, PLCG2, IL18, TLR4, GZMH, EPSTI1, CPVL, RBPMS, TK1, CTSS, ADRB2, ARHGAP27, DAB2, PITPNB, CST6, MSR1, FOXL1, LTF, PLAU, PLS3, TRIM65, NOD2, ROR1, MS4A6A, ELN, B3GALT6, CNN2, ITLN1, LRRN4CL, RBFOX3, EMILIN2, MGP, CDKN1A, GPSM3, WDR81, ERRFI1, SPART, CCL3L3, COX6A2, GPR162, SH2D3A, MAFB, CLC, LGALS9, DOK1, CACNA2D4, CYB561, ALOX5, MC1R, PCP4, MS4A7, AOAH, TAF1C, CCN1, PTCRA, GNS, APOBEC3A, LILRA6, HRC, SOST, EGFL6, CD300LF, GPRC5A, DES, DNAJA4, NEIL1, TUFT1, ITGB1BP2, PTGFR, PDGFD, DOCK4, GALNT6, ADM, HSPA1B, PODXL, NOXA1, PSTPIP1, CLEC3B, HSPA12B, CAP2, RGS19, DOK3, BRAT1, FABP5, CSDC2, PDGFB, TNNI2, LEF1, MZB1, IL7R, CD33, NIPAL4, CMIP, ATG16L2, ELL2, CLIP1, VENTX, SLC24A3, SULT1A2, SAA2, CLEC4A, GABARAPL1, PEBP4, LIMS4, CORO2A, ADAP2, CD300A, HCAR3, CCNB2, HSPB7, SYNDIG1, THEMIS, DHRS9, ANGPTL2, HAVCR2, ICAM2, CD24, SIDT1, HLA-G, LAMA2, STAC, TNFSF13B, RASSF8, MEDAG, TNFRSF10C, PLCB4, LDOC1, ACBD7, PPP1R9A, MUSTN1, GPX3, IL21R, SHROOM3, P2RX7, USP53, STAT2, GADD45A, IL17RA, RAI2, PDS5B, CMTM7, CARTPT, ITGB4, KCNA5, FRY, COL6A3, IFI44L, CHKB, KRT17, SMPDL3A, PLXND1, SCAMP5, SCARB1, SSTR1, CPT1B, SDSL, RNF44, PTP4A3, IL10RA, KCNJ3, CCL5, DCAF8L2, LIFR, CUL9, MCEMP1, MAP3K7CL, LYN, GREM2, PPP1R3C, NLRP12, LIMCH1, FBXL16, ABRACL, SNX10, CPA3, AMPH, TYROBP, NPR3, LIPA, GPR160, IGLL5, SIRPA, PDE8B, KRT1, MAP3K11, JPT1, INPP5A, SNURF, CXCL10, RGS5, SH3KBP1, CXCR2, HLA-F, DCANP1, HOXB6, SCHIP1, VMO1, THY1, PKD2L1, SLC39A14, HBA2, PTPN7, AARS2, RECQL4, PARVG, CALM1, HLA-DQB2, PRDM1, CXCL5, HSPB3, RIIAD1, LIMK1, IGF2BP3, RNF125, MAN2B1, SBSPON, DEPP1, LAYN, SULT1A4, RAMP1, LCK, SEMA5B, PSMB9, CD37, MAP3K1, AQP9, CXorf65, GPR137B, ADA2, UAP1, VAV1, MFGE8, COTL1, ST8SIA4, TMEM37, RPS6KA1, ADAM8, RGS10, TNFAIP2, SMIM10, SCRG1, LGMN, DDX60L, TIPE2, PROK2, NGRN, SBDS, UAP1L1, APOC1, PLEKHO2, SOX8, SLC29A3, HCK, SULF2, VSIG4, SCARA3, FIBIN, WDR43, MGST1, KDR, EPHB4, TACC3, PTAFR, COXFA4L3, SLC16A7, IDH1, MTHFD2, SCARA5, TMEM181, SRL, TRIM36, YAF2, TMEM176A, EVI2A, HLA-DMA, APOE, CYTIP, PI16, PLCB2, FCN1, ITGAL, TTC21A, NCKAP1L, ARHGAP25, FBXO25, CSF1R, SLC16A6, GADD45G, FERMT2, RHEX, ENPP4, COL1A2, FCER1G, S1PR3, CFL2, PYCARD, PPIF, PDE1C, PHYHIP, RASIP1, GSTA2, EGR2, PIF1, ARHGAP45, MYOCD, RXRA, FERMT3, CHKA, SEC31B, CD68, ATP6AP1, RGS18, RHPN1, ITGA8, FTL, MT1E, DDAH1, SKAP1, HCST, TMEM38B, FGR, MMP1, TCIRG1, HLA-DRA, HEXIM1, OLFML2B, LIG1, ABRA, KCNAB1, IL2RG, EFHD1, RCSD1, VIPR2, SAP18, MT1B, NFE2, TSPAN15, BIN2, ACSL5, KLHL42, GRK2, PATL2, CCDC88B, CFD, STMN2, MMP9, SRMS, IRF8, ANXA8L1, RASGRP4, HLA-E, CAPG, RTN1, ZNF831, BCL6B, ARPC4-TTLL3, ADAMTS14, SVIL, ATP1B1, TESC, CLDN5, TAGAP, PTGER3, CLTB, TPM1, NOX4, FCGR3A, SLC2A4, LST1, PARP12, SLA, NTF3, DCSTAMP, ABHD6, ZSWIM7, RAB7B, SMPD3, MMP19, IFI30, GFRA2, FBXO10, MAGED4B, BLNK, QPRT, CARD9, MPP7, LMCD1, LPAR1, LOXL2, GPR68, FBLN5, CEBPA, MS4A2, FGFRL1, DIPK1B, VDR, P2RY13, GAS2L3, TM4SF18, MFAP3L, TPPP3, CSRNP1, ZBTB21, ID2, GZMA, AIM2, OSTF1, SELPLG, GZMB, HBD, TNN, ARHGDIB, ZNF469, C16orf89, ACTA1, AEBP2, EGFL7, ZEB1, SMAD9, RAC3, DCN, SLC46A1, TP53I3, APOBR, APOD, TMOD1, BBC3, GMFG, IGFLR1, RRAS2, NRXN3, PTX3, CCDC154, FOSB, ANKRD37, LILRB1, IL1RN, HES1, C1QTNF7, CD27, SOWAHD, MXI1, RASGEF1B, NLRC3, ADPGK, NAP1L5, FKBP15, CDCA8, ASPHD1, GPX1, ARHGEF9, LARP6, PTPN22, RIMBP3, CORO7, CCDC142, IGFBP6, EEF1E1, SPOPL, RASSF3, LILRB4, PTK2B, MICALL2, TPSD1, MS4A14, EPN1, HMOX1, KCNJ5, MYO1F, FAM180B, IRAG2, GLB1, SLC67A1, MAPK13, AOX1, TRIM58, HLA-DPB1, BEX5, GPR65, EFHD2, CNTN3, ZNF157, PCDH12, NRP1, PTPN18, ACCS, LRFN4, ASXL1, SLC18B1, NFKBID, LRRC8D, MSRB3, CD3D, MXRA5, IBSP, PTPN21, AFAP1L1, CORO1A, PMAIP1, MT1X, IRF5, TMEM47, DIO3, MT2A, FOLR2, DENND2D, NDC80, SACS, TAP1, TCEAL2, MICU3, DPP4, MYOM2, ARHGAP5, WEE1, PNOC, IFI27, NPY1R, INPP5D, FDXR, NXPH3, PTPRE, FXYD1, DTX3L, CTSD, SLC31A2, JPH2, SYK, PRKAA2, HILPDA, TLE2, GM2A, NUSAP1, BMPR1A, COL1A1, FOXC1, CDC50B, SMTN, UNC13D, HPSE2, CD96, BDNF, SLC25A4, TREM2, ANGPTL5, MX1, TTYH3, SLC19A2, CD52, GCOM1, BATF2, C3orf70, SPI1, PPBP, SPP1, CYRIB, SCGB3A2, IRF7, PLXNB1, FABP3, SECTM1, TRAF3IP3, CD3G, TMSB15B, MYO7A, PCDH20, HLA-DQB1, ANXA2R, MKNK1, IMPDH1, GDF10, C5AR1, ARL4C, DOCK2, STAT1, ADA, LDB3, ISG20, ICA1, ADAMTS4, GAB3, SMIM10L2A, GRB14, MAOB, ACP5, MDFI, MME, GRAMD4, MYEF2, MGAT3, TMEM74B, P2RX1, ASPM, RBPMS2, CLEC10A, CTSZ, TDO2, PTPRC, KLHL6, DPEP2, RASSF2, RNASET2, ASCL2, EFNB1, IFIH1, ACTBL2, HDC, REC8, PTPRCAP, PLAAT4, PREX1, GRK3, SRRM4, SLC16A5, H1-3, TRAF3IP2, MOAP1, PILRB, BGLAP, PLBD1, CCL18, MYO5A, NKG7, LPP, CARD16, CASP1, LASP1, CD163L1, JAK3, ASPN, DGKZ, PFKFB4, LAIR1, DENND1C, STAB1, AP1B1, IFIT2, EVA1C, GMPR, FCGR2C, IRF9, PILRA, MILR1, RGL4, GKAP1, SGCD, H1-4, S1PR4, CRTAM, C1QB, CYP27A1, SLC12A9, DIXDC1, PTPN6, PECAM1, NPL, LCP2, ITGB2

Column: mmc1.docx-5-Targets
Genes (418): HLA-DQA2, TOR4A, CILP2, CD68, ABCG1, GIMAP1, CNTN4, GFRA2, DENND2D, IL10RA, CLC, HPGDS, COL5A2, CDH15, GPR171, COL4A4, CD3D, HSPB7, IFIT1, ARHGAP45, IFIT2, CPNE7, HS3ST2, CLEC11A, CASP1, ITLN1, CD300LF, HAMP, HBQ1, ID1, APOD, CCL3, COL10A1, CCL13, APOC1, FSTL3, ABCC8, SOWAHD, APOBR, IL1RN, ACRBP, APCDD1, CD6, IRF7, ADAMTS1, AHSP, CMTM7, H1-1, GPR34, FST, DEPP1, COCH, ADAP2, GALNT16, AKAP12, HLA-DMA, F13A1, COTL1, GREM2, JCHAIN, C1QC, ADAMTS14, ADCY7, RETREG1, HLA-DMB, CNN2, DMP1, CAPG, CHAD, CD14, DNASE1L3, CCL4, CARTPT, C4A, CDKN3, C4B, CPVL, IL18RAP, CEBPE, PRXL2B, CRTAC1, COL15A1, C19orf33, MAP3K7CL, HSD17B6, BATF, CPA3, CALHM6, GM2A, HLA-DRB4, ARHGAP27, GIMAP6, AOAH, CFL2, SLC18B1, DPP4, COXFA4L3, HLA-DRB5, FGFR3, HLA-DQA1, CD37, CLEC2B, THEMIS2, FGL2, FERMT3, RGCC, FABP4, CXCL10, CCR7, CDH19, FYB1, FBP1, ABCA7, GJA4, DGKD, MEDAG, ARRB2, FOSL2, CXCR2, CA2, DOK3, CCR1, ITGB3, IGFLR1, FGR, CEBPA, ITGAX, BMP2, C1QA, ARL4C, CYTL1, CCL18, C16orf54, GALNT6, CSF1R, ADGRE2, BHLHE22, HRH1, ANGPTL7, DIO3, IBSP, CTAG1A, DDX60L, GIMAP7, HBG1, GRAMD4, IL1B, FLNC, DENND1C, IL10, HPR, IL4I1, C14orf132, TEPSIN, HCK, CHIT1, DEFA3, BST2, CMTM2, FOXL1, IFI30, BCAT1, DUSP6, DENND4B, ASPHD1, ATG16L2, GZMH, CD24, DHRS9, CD209, HPSE2, HSPB3, CCR2, CD3G, GLUL, AQP9, GMFG, GIMAP4, IGLL5, CD53, C2, CCR5, CLEC4G, ADAM8, HBM, GPR68, HILPDA, C1orf162, COL6A3, CYTIP, B3GNT5, ADORA3, FAM78A, CLEC10A, CD300A, ADA2, GZMA, BGLAP, CHI3L1, BID, ALOX5AP, FCGR3A, C1QB, CPXM1, HLA-DQB2, DCANP1, ACTA1, C10orf105, GNLY, HLA-DPA1, IGSF6, CD84, IGFBP1, ARHGAP30, CA12, GZMK, GLT1D1, CA1, CTSZ, CORO1A, ITGAM, ACP5, CD83, CCL15, GPR65, ITM2C, HCLS1, ELL2, ADRB2, GADD45G, HRK, CDKN2A, ASCL2, HBA2, DPEP2, CXCL1, HCAR3, EGFL6, LAMP5, IL17D, IGFBP3, FTL, CYRIB, HLA-DRA, FGD3, INPP5D, C5AR1, IGFBP6, CYBA, HCST, FABP5, CTSH, GRK3, CXCR4, GBP5, ANXA3, FCHO1, HDC, IL18, HS3ST1, IFI6, JAML, EPB42, CD74, ITGA5, ANPEP, AVPR1A, DDIT4L, ADAMTS8, JPT1, CHGA, APOC2, IRF8, ALKAL2, GMIP, GPX3, CYTH4, GADD45A, H1-2, COL1A2, APOE, FPR1, GADD45B, FCN1, IRF5, ICAM4, CLEC4A, BTK, DDIT4, ABRACL, HEYL, BTC, APBB1IP, CLEC18B, CD40LG, IL21R, ANXA8L1, EVI2A, IL7R, CLEC3B, IL17B, IL2RB, BLNK, DNAJA4, CLMP, IL2RA, DCDC2C, BEX5, ITGA1, GCHFR, CTSB, EGR2, FIBIN, INSYN2A, CTSD, GSTA2, HBB, BDNF, GIMAP8, IFIT3, GALNT15, ITGB7, ID2, FCGRT, DBP, FBXO41, ITGAL, IL2RG, GAA, ANKLE1, GARIN5A, DMTN, HLA-DRB1, HEMGN, SACK1D, CLIC3, HBD, HLA-DQB1, GDF10, COL1A1, IFI44L, EMILIN2, CTSS, NICOL1, FOLR2, FSCN1, FOXS1, DEFA4, ALOX15B, FAM20A, CHODL, CYP27A1, APOBEC3A, GREM1, HMOX1, GIMAP2, DLX5, CSTB, BIN2, HTRA4, GSTM5, GZMB, FMO3, COL3A1, CD163, HAVCR2, COL13A1, ANKRD1, CAMP, GPC3, RHEX, GRB14, HLA-B, HLA-G, CRYAB, HMCN1, CYBB, CSF3R, ARHGAP25, IGLL1, EVI2B, CCL3L3, ERRFI1, HLA-DPB1, H1-4, BEX2, AZU1, IRF1, ABRA, CHURC1, FUCA1, APCDD1L, ANKRD37, CORO7, CTSK, DAPP1, FCGR2A, ALAS2, CFP, ADRA1B, FABP3, HK3, FAM110A, CX3CR1, FCGR2C, FNDC1, CXCL9, CD163L1, CD36, CD52, BCHE, CCL5, INHBA, ARSA, HP, ITGB2, ARHGAP9, GUCA2B

Column: mmc1.docx-5-Targets_1
Genes (369): TNNT3, KRT16, SLC31A2, STAB1, NCF2, LGMN, SLC6A7, VSIG4, NIPAL4, SOX8, KCNJ3, PTX3, NFAM1, KIR2DL4, KRT25, PDK4, SHISA3, TPPP3, PRAG1, RASL10A, RHBDF2, SLC22A3, SLC37A2, S100A8, SASH3, LY86, NT5DC3, TRIM58, VCAM1, LAMA2, MMP1, TBC1D10C, RGS10, MYOZ1, REEP4, TM4SF1, PCP4, SLC40A1, MAF, VNN1, LCK, SFRP1, MYO1G, UCP2, SECTM1, SERPINA3, SAA1, RUNX3, NEXN, NCF4, P2RX7, TIMD4, TIPE2, PPP1R9A, PF4, PTPRCAP, NOXA1, TESC, PSTPIP1, SLC15A3, TFEC, NABP1, SDSL, SLC29A3, VAV1, OASL, LMO3, VAT1L, SIRPA, LY96, MYOM2, NCF1, TMEM176A, SLC1A3, LAPTM5, TLR7, TPSAB1, SLCO4A1, KRT1, KLHL6, STK10, SPP1, S100Z, LGALS9C, MS4A7, SMPD3, MAFB, PLTP, SAMSN1, MPZL2, LUM, TMEM47, NXPH4, PTGER4, NECTIN4, MAPK13, SAA2, SYK, NTF3, COXFA4L2, LILRB3, SPI1, RGS18, PLA2G15, LST1, PMAIP1, PLCB2, S100P, SLC16A6, PDLIM3, PROK2, PLAT, TXNIP, XAF1, TNN, VMO1, MS4A4A, SAP25, NME8, PLXND1, LMCD1, PTP4A3, TGFB3, PDE6G, PMF1-BGLAP, LCP2, NKG7, SLC7A7, LILRB2, SCD, PER1, NPL, RASSF4, TNF, LILRB4, MT1A, MPO, SOCS2, MMP12, PTCRA, MATK, SEMA3D, NLRP12, SERPINE1, STAC3, MAGED4B, NDST1, RARRES1, RNASE6, TNFRSF10C, RHOB, NLRP3, MS4A6A, DCSTAMP, PYCARD, MARCKS, RNASE1, TREM1, MT1E, SLPI, MYO7A, SELL, SORL1, TGM2, PTHLH, MZB1, SLC24A3, OLR1, SGK1, LAIR1, MMP7, OR51E2, PAQR5, PPP1CB, SLCO2B1, RGL4, SNX10, OR10S1, PLAU, SLAMF8, TNNT1, PNOC, NCEH1, TIAM1, MOXD1, LOXL2, UCK2, KDM5D, PTPN6, TNFRSF12A, PCDHGB2, PLAAT4, PKD2L1, SRRM4, TMC6, LHFPL2, TACSTD2, SSTR1, MFNG, P2RY14, SIGLEC15, MYO1F, RAB15, TES, MRC1, MT1B, TSPAN2, TLR1, MILR1, STK38L, RNF125, PLEK2, NFKBIE, PTCHD1, KCNN4, SKAP1, SLC25A37, TNFSF14, SIGLEC1, TMEM176B, NPR3, SLC17A9, LILRA6, TRPM2, VSTM1, TCIRG1, PVRIG, SERPINE2, PLA2G7, KCNJ5, TNFAIP2, LTB, TRAF3IP3, MT2A, SNCA, RASAL3, SCX, JAK3, MT1F, MANSC1, TFPI2, SLC43A2, RBPMS2, NR1D1, PREX1, PCDH20, SLAMF7, RASGRP3, PTPN21, SLC36A1, KCNMA1, TIFAB, SDS, SRL, RAB37, SELENOP, SNAP25, TMEM51, TDO2, LSP1, VAV3, PLD3, S1PR4, SCHIP1, STMN2, UAP1, NFE2, PRDM1, LY6H, LPL, P2RY8, RSAD2, LEFTY2, WDR86, PDGFD, LGALS2, LYN, PSAP, SLC67A1, MEIS2, TNNI2, TREM2, PCOLCE2, LAMP3, OSBPL3, PIM2, MYO5A, SCGB3A2, MNDA, MARCO, LILRB1, LIFR, MSR1, MX1, PLXNC1, LIPA, SMPDL3A, KCNJ2, MT1X, MMP19, SYNC, SYNDIG1, SLN, MT1M, RHOH, LTF, PTPRC, TLR2, NFKBID, KCNE3, WWC1, RAB7B, SLA, KCNK5, SEL1L3, LEP, MPP1, VNN2, TM4SF19, SCARB1, UNC5B, SFN, SEZ6L2, RBFOX3, PLP1, NCAM1, SLC16A5, KRTAP6-3, MXRA5, CEMIP, MET, TNFRSF21, PLBD1, MYOC, WIF1, SRGN, NPR1, TBC1D2, LEF1, VAMP8, RIMBP3, KLRB1, MMP9, LILRA4, RASGEF1B, MPEG1, IRAG2, PBX4, TC2N, NCAPG2, KRT18, PPBP, RAB42, PDE1C, TGFBI, KLF9, POSTN, MEI1, TRIM25, MS4A14, NOX4, PNMA8A, PPIF, LIMS4, LRRC55, MMP3, TYROBP, MYBL1, MYOCD
